Paper: PMC7393405
Source: Rummagene, which extracts columns of genes from supplementary tables. Genes are given as human symbols even where the study used another organism, and not in the table's order.

Column: main.nxml--TLR
Caption: transactivator (103,104). The main activators of the different types of NLRs are listed in **Table 2**  Classification of the Identified Types of NOD-Like Receptors (NLRs) and Their Main ActivatorsNLR ACIITANLR BNAIP1/2NAIP5/6NLR CNOD1 (NLRC1)NOD2 (NLRC2)NLRC3IPAF (NLRC4)NLRC5NLRX1NLRPNLRP1NLRP2NLRP3NLRP4NLRP5/8/13/14NLRP6NLRP7NLRP9NLRP10NLRP11NLRP12
Genes (10): TLR1 TLR10 TLR2 TLR3 TLR4 TLR5 TLR6 TLR7 TLR8 TLR9

Column: main.nxml--NLR
Genes (14): CIITA NLRC3 NLRC5 NLRP1 NLRP10 NLRP11 NLRP12 NLRP2 NLRP3 NLRP4 NLRP6 NLRP7 NLRP9 NLRX1
